Paper: PMC3598955
Source: Rummagene, which extracts columns of genes from supplementary tables. Genes are given as human symbols even where the study used another organism, and not in the table's order.

Column: pone.0058809.s001.xls-FinalizedProbeList-Unnamed_0
Caption: genes according whether a gene belongs to trisomy chromosomes or nontrisomy chromosomes (see Methods). **Table S1**  The 675 genes that are intersection gene features among the 140 leave-one-out models of the training dataset GSE6477. Chro Type: TC: Trisomy chromosomes, NTC: Non-trisomy chromosomes. FDR: the median FDR of all comparisons in the 140 models. HMM.Mean and NHMM.Mean are the mean value of the scaled gene expression in HMM and NHMM samples, respectively.(XLS)  Click here for additional data file
Genes (626): PLIN2, CDKN1A, RTF1, LBH, RFNG, DDOST, RPS23, GGCT, HECTD3, ZNF343, PEA15, TMED1, SCAMP5, PIK3R3, DMAC2, XRCC4, DENND5B, MX2, RPL14, TMEM131, DPM3, PPP2R1B, PCBP2, ZBTB18, SERF2, FRZB, MRPL11, KDM4B, UBE3A, RPL35A, RARS1, NEK7, AASDHPPT, IDH2, ZBTB35, PEX10, LCMT2, CLPB, ELOVL5, ECSIT, HGF, GCDH, NAA35, FOXJ2, PPP6R1, IPO7, RPL28, DNAJB2, PSMB7, MAGEF1, RPS11, HERC1, KBTBD4, ANKHD1, GMPPB, PLEKHA1, QTRT1, HIGD2A, ESYT1, PHLPP2, WNK1, FTO, FBXL12, DPM2, CCNG1, PPP1CC, ALG3, GLMN, RRAS, WDR41, URGCP, CLPX, TSSC4, SMARCC2, TRIM13, SLC17A9, SLC25A22, VWA8, PDHX, POGLUT1, VNN2, EXOSC5, IMPDH2, DCTN3, AP3S2, ARFGAP3, SLF2, CKAP5, PDE8A, RPP40, RRAGD, ZNF215, SET, RELN, PPP6C, ASIC3, EHD3, CIB2, PDGFC, COPS2, ERP29, STXBP2, ETFA, RSL24D1, ZMYM5, SNRNP70, UPF1, RNF38, MAB21L1, P4HA1, TUBGCP5, ANG, YIF1A, OPN3, MRPL48, TMEM87A, H2BC5, AVEN, TMED2, PLAA, SH3TC1, AP2A2, TPCN1, SLC7A7, UBA52, PBXIP1, SNTB2, RNF14, LAMA5, RPL3, TBC1D13, TP53BP2, G3BP1, PSMA4, AUH, CLTA, WDR74, SPHK2, TTC1, NRG2, RRS1, OLA1, RCL1, CHPT1, VILL, CCT5, STX4, MAP2K5, EDC3, DHX8, AAGAB, IL10RA, RANBP6, TSPO, CDC25B, RANGRF, CYB5R4, PEX16, ARIH1, EI24, ELL, SNX1, CDV3, ATP5PO, NCK1, ANAPC2, WSB2, DENND4A, RFXANK, H1-2, TCF12, ESD, FAM149B1, PSMA2, MAN2A2, TRIM28, MZF1, DPF2, LMNA, RPL18A, DEPTOR, FAM162A, PRKD2, ADAM10, SLTM, PDHB, DHX30, ATG13, USP1, ISG20, NSFL1C, TMBIM6, EPHB1, CCT6A, PTGES2, GFPT1, LGALS8, PACSIN2, VPS33B, BAG1, THG1L, F12, USP3, MAN2C1, BZW2, EIF4A2, GTF2F1, ZNF302, ICA1, RSU1, PIGO, CDKN1B, SCAMP2, PILRB, MTREX, CNN3, GNB1, MX1, ILF3, FICD, TIMM10B, TGIF1, TRAT1, MICA, DEK, IMP3, FLII, OTUB1, ZWILCH, GTF2A2, WDR3, TSPAN31, RIGI, NDUFA7, PSAP, MIOS, IL11RA, TUT7, PAQR6, SIGMAR1, RPS14, CIRBP, AKAP8, HMBS, SMARCA4, ERO1B, QKI, MDC1, IQCB1, TMX4, EDEM2, DHTKD1, TIMM10, STOML2, CLNS1A, AEN, MRPS27, ASXL1, SF3A2, VPS35, ZNF195, SRGAP2, GALT, RSAD2, TMX2, SERBP1, CEBPB, IMPA2, EIF3J, H2AC4, ARL2, GSTA4, SEC31A, ARIH2, RASA2, CPEB3, OAZ2, AHNAK, TNFSF10, PPP2R5C, GMPPA, COA4, RAB5B, NGRN, CKS2, GPD1L, MRPS11, UBA7, SLC25A38, ICAM3, TSTD2, EEF2, TRMT1, HMG20A, NUCB2, NDUFS4, SLC30A5, WSB1, SNAPC4, UBXN1, COPE, CSNK1A1, DLC1, NENF, NDUFS8, RNF123, ABCB9, ITGAE, KLF2, MCTP2, NCAM1, KANK1, NUP210, SHC1, JAK2, RPL37A, TNFRSF1A, DUT, RARA, XPA, GNS, IRS2, ODF2, MARCKS, DHX29, DROSHA, MRPS30, GRHPR, PARM1, WDR18, GLRX, M6PR, SLC38A10, NDUFB5, TBC1D1, TCF25, MRPL23, RPS3, CSNK1G3, RC3H2, AIP, TIMM13, SQOR, EIF3K, TYK2, UBA5, EIF2S1, PIP5K1B, VCL, URM1, USP22, KLHL36, ARFGEF2, CNTN5, NIPA2, WIZ, CALHM2, SLC8A1, ATP5MG, SUGP1, P4HTM, UBE3B, INTS3, JUN, KLF6, ETV6, ENTR1, PARP6, GTPBP8, NEO1, PARP3, GYS1, PRR7, BOLA1, RBM4, VPS45, ARPC5L, APEH, KCNN3, IFI27, NT5C2, PLXNB2, NCBP2, UNC45A, RACK1, RBM7, LY96, GRB2, KRCC1, VPS37B, CAPRIN1, TXN, ARL1, IVD, PMPCA, RPL22, ATP5F1D, GYG1, OSBPL8, NOP53, BTBD1, HOXC4, DCTN4, RAPGEF4, SRP14, EXOC7, EVI2B, PPP3CA, HERPUD1, ICE2, ACADVL, PALM2AKAP2, YME1L1, HSPA8, MAFG, MRPL4, DIMT1, KLF11, S100A4, PLEKHJ1, FCGRT, MYC, VAT1, ANXA7, ANKRD6, NECAP2, EZR, MRPL34, P2RX1, EIF3G, SPAG9, AQR, MGAT1, PRMT3, CCND2, MGST3, AARS1, NOP10, TCERG1, CD320, FER, CLP1, EMG1, ADAM28, ASB7, MFNG, SRPK1, DDX10, PIGB, NUDT2, RPL18, GART, USP4, HGSNAT, PTP4A2, SKIC8, CHST15, COX5A, S100A10, TFRC, RNF7, ZDHHC13, FAU, UBAC1, TRIOBP, CRELD2, CNIH1, RLN2, AFG2B, ADD1, NDUFB6, GRK6, SEC11A, RPL4, GALE, CSGALNACT1, ST3GAL5, HOXA5, TMEM161A, EIF3M, HACD3, COX7C, CCRL2, RNF125, MRPS22, NIT1, MRPL46, TKT, SVIL, TMED3, CDKN1C, NEDD9, MEIS2, FCHSD2, CHMP5, NDUFA8, NDUFAF1, FAN1, TCN2, MRPL22, FLI1, WASHC3, FXR1, SGK3, JOSD1, CD27, RUVBL1, NAP1L4, USP20, DOLK, BLVRB, CCNB1IP1, LMBRD1, COMMD4, EID1, RFX7, NDUFV1, ZC2HC1A, ATG3, RBMS1, ARAP2, NEDD4L, FBXO38, AKR7A2, MFAP1, SEMA4D, DCAF15, NOL8, ST8SIA4, EIF3E, SARAF, UBP1, RPLP1, ANP32B, TAF9, LDHB, IRAG2, USE1, KIF3B, ACTR1A, DHPS, CCDC85B, RPN2, HSPB1, SNRPN, THOC7, RPS19, ARMC8, ANKLE2, NAGK, NRTN, POLR1E, ADPGK, ZBED5, ERCC8, HACL2, PEBP1, RNF187, FBL, LSM7, CTNNAL1, SCAP, CD63, MIS12, GADD45GIP1, AHCY, PTCH1, RPS13, GTF2H1, AGA, STAT6, NDUFB1, SPG21, SEL1L3, CCNI, WRAP73, FBXO41, PNKP, PLPBP, HLTF, BTBD3, CDC37L1, ERCC1, HRAS, GLIPR1, GCOM1, RPL37, POLRMT, CBLB, IP6K2, POLR1D, UBAP1, LHPP, ARF1, IFRD2, RNASE4, NCKIPSD, LEPROT, RIOK2, NMB, CCNE1, PAK1, RNF41, TEX10, RPL24, KPNA1, PARP8, THYN1, RPS25, ATF3, PINK1, HINT1, IDH3A, LAG3, SCYL2, U2AF2, UBE2D1, DPP8, RMDN3, ZNRD2, TRADD, DDIT3, MTG1, CNPY2, PLA2G1B, CNBP
